Paper: PMC11221863
Source: Rummagene, which extracts columns of genes from supplementary tables. Genes are given as human symbols even where the study used another organism, and not in the table's order.

Column: 1414-431X-bjmbr-57-e13388.nxml-Table_2-Name
Genes (57): AKT1 ALB AR ATM BCL2L1 CASP1 CASP3 CASP8 CASP9 CCNA2 CCND1 CDC42 CDK2 CDK4 CTNNB1 CXCL8 CXCR4 EGFR EP300 ESR1 FGF2 GAPDH HRAS HSP90AA1 IGF1R IL1B IL2 JAK2 KDR MAP2K1 MAPK1 MAPK3 MAPK8 MCL1 MDM2 MET MMP3 MMP7 MMP9 MTOR NFKBIA NR3C1 PGR PLAU PPARG PTGS2 PTK2 PTPRC RELA RHOA SERPINE1 SRC STAT1 STAT3 TLR4 VEGFA XIAP

Column: 1414-431X-bjmbr-57-e13388.nxml-Table_4-Name
Genes (10): AKR1C3 AKR1C4 FASN PRKCA PRKCD PRKCE PRKCG PRKCH PRKCQ PRKCZ
